Paper: PMC12597830
Gene lists read by software from the paper's tables and supplementary files (Rummagene). Names were converted to human gene symbols, whatever the organism studied; row order is not kept.

Column: 41588_2025_2353_MOESM4_ESM.xlsx-Supplementary_Table_3-Unnamed_1
Genes (132): ACTB, ACTG1, ARID1A, ASH1L, ATM, B2M, BCL10, BCL11A, BCL2, BCL6, BCL7A, BCOR, BIRC6, BTG1, BTG2, BTK, CARD11, CCND3, CD58, CD70, CD79A, CD79B, CD83, CDC27, CDC50A, CDKN2A, CIITA, CLTC, CREBBP, CXCR4, DDX3X, DOCK8, DTX1, DUSP2, EBF1, EEF1A1, EIF4A2, EP300, ETS1, ETV6, FAS, FAT3, FOXO1, GNA13, GNAI2, GRHPR, H1-4, H1-5, H2AC17, H2AC4, H2BC17, H2BC4, HLA-A, HLA-B, HLA-C, HLA-DMB, ID3, IGLL5, IKBKB, IKZF3, IL4R, IRF2BP2, IRF4, IRF8, ITPKB, JUNB, KLF2, KLHL14, KLHL21, KLHL6, KMT2C, KMT2D, LRRIQ1, LTB, MAP2K1, MEF2B, MPEG1, MYC, MYD88, NAV1, NCOR1, NEB, NFKBIA, NFKBIE, NFKBIZ, NOL9, NOTCH1, NOTCH2, P2RY8, PABPC1, PAX5, PBRM1, PDS5B, PIK3R1, PIM1, PIM2, POU2AF1, POU2F2, PPP1R9B, PRDM1, PRKCB, PRKDC, PRRC2C, PTEN, PTPN6, RAC2, RB1, RFTN1, RHOA, SETD1B, SGK1, SMARCC2, SOCS1, SPEN, STAT6, SWAP70, TBC1D3F, TBL1XR1, TLR2, TNFAIP3, TNFRSF14, TOX, TP53, TRIP12, TRRAP, UBE2A, VMP1, XBP1, ZC3H12A, ZEB2, ZFP36L1, ZNF516

Column: 41588_2025_2353_MOESM4_ESM.xlsx-Supplementary_Table_4-Supplementary_Table_4_The_1000_plex_gene_panel_used_in_the_CosMx_SMI_assay
Genes (912): ABL1, ABL2, ACACB, ACE, ACKR1, ACKR3, ACKR4, ACTA2, ACTG2, ACVR1, ACVR1B, ACVR2A, ACVRL1, ADGRA2, ADGRA3, ADGRE2, ADGRE5, ADGRF1, ADGRF3, ADGRF5, ADGRG1, ADGRG3, ADGRG5, ADGRG6, ADGRL1, ADGRL2, ADGRL4, ADGRV1, ADIPOQ, ADIRF, ADM2, AGR2, AHI1, AHR, AIF1, AKT1, ALCAM, ANGPT1, ANGPT2, ANGPTL1, ANKRD1, ANXA1, ANXA2, ANXA4, APOA1, APOC1, APOD, APOE, APP, AQP3, AR, AREG, ARF1, ARG1, ARHGDIB, ARID5B, ATF3, ATG10, ATG12, ATG5, ATM, ATP5F1E, ATR, AXL, AZGP1, AZU1, B2M, B3GNT7, BAG3, BAX, BBLN, BCL2, BCL2L1, BECN1, BEST1, BGN, BID, BIRC5, BMP1, BMP2, BMP3, BMP4, BMP5, BMP7, BMPR1A, BMPR2, BRCA1, BST1, BST2, BTF3, BTG1, BTK, C11orf96, C1QA, C1QB, C1QC, C5AR2, CACNA1C, CALB1, CALD1, CALM1, CALM2, CALM3, CAMP, CASP3, CASP8, CASR, CAV1, CCL11, CCL13, CCL15, CCL18, CCL19, CCL2, CCL20, CCL21, CCL26, CCL28, CCL5, CCL8, CCND1, CCR1, CCR10, CCR2, CCR5, CCR7, CCRL2, CD14, CD163, CD164, CD19, CD2, CD209, CD24, CD27, CD274, CD276, CD28, CD300A, CD33, CD34, CD36, CD37, CD38, CD3D, CD3E, CD3G, CD4, CD40, CD40LG, CD44, CD47, CD48, CD52, CD53, CD55, CD58, CD59, CD5L, CD63, CD68, CD69, CD70, CD74, CD79A, CD80, CD81, CD83, CD84, CD86, CD8A, CD8B, CD9, CDH1, CDH11, CDH19, CDH5, CDKN1A, CDKN3, CEACAM1, CEACAM6, CELSR1, CELSR2, CENPF, CFD, CFLAR, CHEK1, CHEK2, CHI3L1, CIDEA, CIITA, CLCF1, CLDN4, CLEC10A, CLEC12A, CLEC14A, CLEC1A, CLEC2B, CLEC2D, CLEC4A, CLEC4D, CLEC4E, CLEC5A, CLEC7A, CLOCK, CLU, CMKLR1, CNTFR, COL11A1, COL12A1, COL14A1, COL15A1, COL16A1, COL17A1, COL18A1, COL1A1, COL1A2, COL21A1, COL27A1, COL3A1, COL4A1, COL4A2, COL4A5, COL5A1, COL5A2, COL5A3, COL6A1, COL6A2, COL6A3, COL8A1, COL9A2, COL9A3, COTL1, CPA3, CPB1, CRIP1, CRP, CRYAB, CSF1, CSF1R, CSF2, CSF2RA, CSF2RB, CSF3, CSF3R, CSHL1, CSK, CST7, CTLA4, CTNNB1, CTSG, CTSW, CUZD1, CX3CL1, CX3CR1, CXCL10, CXCL12, CXCL14, CXCL16, CXCL17, CXCL5, CXCL8, CXCL9, CXCR1, CXCR2, CXCR3, CXCR4, CXCR5, CXCR6, CYP1B1, CYP2U1, CYSTM1, DCN, DDC, DDIT3, DDR1, DDR2, DHRS2, DLL1, DLL4, DMBT1, DNMT1, DNMT3A, DPP4, DST, DUSP1, DUSP2, DUSP4, DUSP5, DUSP6, EFNA1, EFNA4, EFNA5, EFNB1, EFNB2, EGF, EGFR, ELANE, EMP3, ENG, ENO1, ENTPD1, EOMES, EPCAM, EPHA2, EPHA3, EPHA4, EPHA7, EPHB2, EPHB3, EPHB4, EPHB6, EPOR, ERBB2, ERBB3, ESAM, ESR1, ETS1, ETV4, ETV5, EZH2, EZR, FABP4, FABP5, FAS, FASLG, FASN, FAU, FCER1G, FCGBP, FCRLA, FES, FFAR2, FFAR3, FFAR4, FGF1, FGF12, FGF13, FGF18, FGF2, FGF7, FGF9, FGFR1, FGFR2, FGFR3, FGG, FGR, FHIT, FKBP11, FKBP5, FLT1, FLT3LG, FN1, FOS, FOXF1, FOXP3, FPR1, FYB1, FYN, FZD1, FZD3, FZD4, FZD5, FZD6, FZD7, FZD8, G6PD, GADD45B, GAS6, GATA3, GC, GCG, GDF15, GLUD1, GLUL, GNLY, GPBAR1, GPER1, GPNMB, GPR183, GPX1, GPX3, GSN, GSTP1, GZMA, GZMB, GZMH, GZMK, H2AZ1, H4C3, HAVCR2, HBB, HCK, HCST, HDAC1, HDAC11, HDAC3, HDAC4, HDAC5, HEY1, HGF, HIF1A, HILPDA, HLA-DPA1, HLA-DPB1, HLA-DQA1, HLA-DRA, HMGB2, HMGN2, HPGDS, HSD17B2, HSP90AA1, HSP90AB1, HSP90B1, HSPB1, HTT, IAPP, ICA1, ICAM1, ICAM2, ICAM3, ICOS, ICOSLG, IDO1, IER3, IFI27, IFI44L, IFIH1, IFIT1, IFIT3, IFITM1, IFITM3, IFNAR1, IFNAR2, IFNG, IFNGR1, IFNGR2, IGF1, IGF1R, IGF2, IGF2R, IGFBP3, IGFBP5, IGFBP6, IGFBP7, IKZF3, IL10, IL10RA, IL10RB, IL11, IL11RA, IL12A, IL12B, IL12RB1, IL12RB2, IL13RA1, IL15, IL15RA, IL16, IL17A, IL17B, IL17D, IL17RA, IL17RB, IL17RE, IL18, IL18R1, IL1A, IL1B, IL1R1, IL1R2, IL1RAP, IL1RN, IL2, IL20, IL20RA, IL22RA1, IL23A, IL24, IL27RA, IL2RA, IL2RB, IL2RG, IL32, IL33, IL33R, IL34, IL36G, IL3RA, IL4R, IL6, IL6R, IL6ST, IL7, IL7R, INHA, INHBA, INHBB, INS, INSR, IRF3, IRF4, ITGA1, ITGA2, ITGA3, ITGA5, ITGA6, ITGA8, ITGA9, ITGAE, ITGAL, ITGAM, ITGAV, ITGAX, ITGB1, ITGB2, ITGB4, ITGB5, ITGB6, ITGB8, ITK, ITM2A, JAG1, JAK1, JAK2, JCHAIN, JUN, JUNB, KDR, KIT, KITLG, KLF2, KLK3, KLRB1, KLRF1, KLRK1, KRAS, KRT1, KRT10, KRT13, KRT14, KRT15, KRT16, KRT17, KRT18, KRT19, KRT20, KRT23, KRT4, KRT5, KRT7, KRT8, KRT80, KRT86, LAG3, LAIR1, LAMP2, LAMP3, LCN2, LDB2, LDHA, LDLR, LEFTY1, LEP, LGALS1, LGALS3, LGALS3BP, LGALS9, LGR5, LIF, LIFR, LMNA, LMTK1, LPAR5, LTB, LTBR, LTF, LUM, LY6D, LY75, LYN, LYZ, MAF, MAML2, MAPK13, MAPK14, MARCO, MB, MECOM, MERTK, MET, MFAP5, MGP, MIF, MKI67, MMP1, MMP12, MMP14, MMP19, MMP2, MMP7, MMP9, MPO, MRC1, MRC2, MS4A1, MS4A4A, MS4A6A, MSMB, MSR1, MST1R, MT1X, MT2A, MTOR, MX1, MXRA8, MYC, MYH11, MYH6, MYL12A, MYL4, MYL7, MYL9, MZB1, NACA, NANOG, NCR1, NDRG1, NELL2, NFKB1, NFKBIA, NGFR, NKG7, NLRC4, NLRC5, NLRP1, NLRP2, NLRP3, NOD2, NOSIP, NOTCH1, NOTCH2, NOTCH3, NPPC, NPR1, NPR2, NPR3, NR1H2, NR1H3, NR3C1, NRG1, NRXN1, NRXN3, NTRK2, NUSAP1, OAS1, OAS2, OAS3, OASL, OLFM4, OLR1, OSM, OSMR, P2RX5, PARP1, PCNA, PDCD1, PDCD1LG2, PDGFA, PDGFB, PDGFC, PDGFD, PDGFRA, PDGFRB, PDS5A, PECAM1, PFN1, PGF, PGR, PHLDA2, PIGR, PLAC8, PLAC9, PNOC, POU5F1, PPARA, PPARD, PPARG, PPIA, PRF1, PRSS2, PRTN3, PSAP, PSCA, PSD3, PTGDR2, PTGDS, PTGES, PTGES2, PTGES3, PTGIS, PTGS1, PTGS2, PTK2, PTK6, PTPRC, PTPRCAP, PTTG1, QRFPR, RAC1, RAC2, RACK1, RAG1, RAMP1, RAMP3, RARA, RARB, RARG, RARRES1, RARRES2, RB1, RBM47, RBPJ, REG1A, RELA, RELT, RGCC, RGS1, RGS2, RGS5, RIGI, RNF43, ROR1, RORA, RPL21, RPL22, RPL32, RPL34, RPL37, RPS4Y1, RSPO3, RUNX3, RXRA, RXRB, RYK, RYR2, S100A10, S100A2, S100A4, S100A6, S100A8, S100A9, S100B, S100P, SAT1, SCG5, SCGB3A1, SEC23A, SEC61G, SELENOP, SELL, SELPLG, SERPINA1, SERPINA3, SERPINB5, SERPINH1, SFN, SH3BGRL3, SIGIRR, SLC2A1, SLC40A1, SLPI, SMAD2, SMAD3, SMAD4, SMARCB1, SMO, SNAI1, SNAI2, SOD1, SOD2, SORBS1, SOSTDC1, SOX2, SOX4, SOX9, SPARCL1, SPINK1, SPOCK2, SPP1, SPRY2, SPRY4, SQSTM1, SRC, SREBF1, SRGN, SST, ST6GAL1, ST6GALNAC3, STAT1, STAT3, STAT4, STAT5A, STAT5B, STAT6, STMN1, SYK, TACSTD2, TAGLN, TAP1, TAP2, TBX21, TCAP, TCF7, TCL1A, TEK, TFEB, TGFB1, TGFB2, TGFB3, TGFBR1, TGFBR2, THBS1, THBS2, THSD4, TIE1, TIGIT, TIMP1, TLR1, TLR2, TLR3, TLR4, TLR5, TLR7, TLR8, TM4SF1, TNF, TNFAIP6, TNFRSF10A, TNFRSF10B, TNFRSF10D, TNFRSF11A, TNFRSF11B, TNFRSF12A, TNFRSF13B, TNFRSF14, TNFRSF17, TNFRSF18, TNFRSF19, TNFRSF1A, TNFRSF1B, TNFRSF21, TNFRSF4, TNFRSF9, TNFSF10, TNFSF12, TNFSF13B, TNFSF14, TNFSF15, TNFSF4, TNFSF8, TNFSF9, TNNC1, TNNT2, TOP2A, TOX, TP53, TPM1, TPM2, TPT1, TSC22D1, TSHZ2, TTN, TTR, TUBB, TUBB4B, TWIST1, TWIST2, TXK, TYK2, TYMS, TYROBP, UBA52, UBE2C, UPK3A, VCAM1, VCAN, VEGFA, VEGFB, VEGFC, VEGFD, VHL, VIM, VPREB3, VSIR, VTN, VWA1, VWF, WIF1, WNT10B, WNT11, WNT3, WNT5A, WNT5B, WNT7A, WNT7B, WNT9A, XBP1, XKR4, YBX3, YES1, ZFP36

Column: 41588_2025_2353_MOESM4_ESM.xlsx-Supplementary_Table_5-Supplementary_Table_5_The_antibody_panel_used_in_the_CODEX_assay
Genes (19): CD19, CD274, CD4, CD68, CD8A, CR2, FCER2, FN1, FOXP3, ICOS, MME, MRC1, MYC, NCAM1, PECAM1, PTPRC, SDC1, SMN1, TNFRSF8

Column: 41588_2025_2353_MOESM4_ESM.xlsx-Supplementary_Table_6-Unnamed_6
Genes (305): ACKR1, ACTA2, ACVRL1, ADGRE5, ADGRL4, ADIRF, AHR, AIF1, ANXA1, ANXA2, APOC1, APOE, APP, AQP3, AZGP1, BAX, BCL2, BCL2L1, BGN, BID, BST2, BTG1, BTK, C11orf96, C1QA, C1QB, C1QC, CALD1, CAV1, CCL18, CCL19, CCL2, CCL21, CCL5, CCR1, CCR5, CCR7, CD14, CD163, CD19, CD2, CD24, CD27, CD28, CD34, CD37, CD38, CD3D, CD3E, CD3G, CD40, CD44, CD52, CD53, CD59, CD63, CD68, CD79A, CD80, CD81, CD83, CD8A, CD9, CDH1, CDH5, CFLAR, CHI3L1, CIITA, CLDN4, CLEC2D, CLEC4A, CLU, COL15A1, COL18A1, COL1A1, COL1A2, COL3A1, COL4A1, COL4A2, COL5A1, COL5A2, COL6A1, COL6A2, COL6A3, COL9A2, CRIP1, CRYAB, CSF1, CSF1R, CSF2RB, CSK, CST7, CXCL10, CXCL12, CXCL14, CXCL16, CXCL5, CXCL8, CXCL9, CXCR4, CXCR5, CYSTM1, DCN, DNMT1, DUSP1, DUSP2, DUSP6, EGF, ELANE, ENG, ENO1, ENTPD1, EPHA2, EPHB2, ERBB2, ESAM, EZR, FABP5, FAU, FCER1G, FCRLA, FGFR3, FLT1, FN1, FOS, FPR1, FYB1, FYN, GADD45B, GLUL, GPNMB, GPX1, GSN, GSTP1, GZMA, GZMB, GZMH, GZMK, H4C3, HBB, HCK, HIF1A, HILPDA, HMGB2, HSP90AA1, HSP90AB1, HSP90B1, HSPB1, ICAM1, ICAM2, IER3, IFITM1, IFITM3, IFNAR2, IGFBP3, IGFBP5, IGFBP7, IL13RA1, IL1B, IL1RN, IL32, IL33, IL3RA, IL4R, IL6ST, INSR, IRF3, IRF4, ITGAL, ITGAX, ITGB2, ITK, ITM2A, JAG1, JCHAIN, JUN, JUNB, KLF2, KLRK1, KRT14, KRT16, KRT17, KRT19, KRT5, LAG3, LAIR1, LDB2, LDHA, LGALS1, LGALS3BP, LPAR5, LTF, LUM, LY6D, LYZ, MAF, MGP, MIF, MMP12, MMP2, MMP9, MPO, MS4A1, MS4A6A, MT1X, MT2A, MYL9, MZB1, NACA, NDRG1, NFKBIA, NKG7, NOSIP, NOTCH3, NR1H2, NR1H3, P2RX5, PARP1, PCNA, PDCD1LG2, PDGFB, PDGFRB, PECAM1, PFN1, PLAC8, POU5F1, PPIA, PRF1, PSAP, PTGDS, PTGES, PTGES3, RACK1, RAMP1, RAMP3, RARRES2, RBPJ, RGCC, RGS1, RGS2, RGS5, ROR1, RPL21, RPL22, RPL32, RPL37, RUNX3, S100A2, S100A4, S100A6, S100A8, S100A9, SAT1, SEC61G, SELPLG, SERPINA1, SERPINH1, SFN, SLC2A1, SLPI, SMARCB1, SOD1, SOD2, SOX4, SPARCL1, SPOCK2, SPP1, SQSTM1, SRGN, ST6GAL1, STAT3, STAT6, STMN1, SYK, TACSTD2, TAGLN, TCF7, TCL1A, THBS1, THBS2, TIE1, TIGIT, TIMP1, TLR2, TM4SF1, TNFRSF13B, TNFRSF17, TNFRSF1A, TNFSF10, TOP2A, TPM1, TYK2, TYMS, TYROBP, VCAM1, VEGFA, VEGFB, VHL, VIM, VPREB3, VWA1, VWF, XBP1, YBX3, ZFP36

Column: 41588_2025_2353_MOESM4_ESM.xlsx-Supplementary_Table_7-Unnamed_1
Genes (44): ATM, BCL2, BMP7, BTF3, BTK, CCL2, CCL5, CCR7, CD24, CD40, CD47, CD52, CD74, CXCL10, CXCL9, CXCR4, ENTPD1, EZH2, GNLY, GZMB, GZMH, GZMK, HAVCR2, HDAC1, HLA-DPA1, HLA-DPB1, HLA-DQA1, HLA-DRA, IL4R, IL7R, LAG3, NKG7, PCNA, PDCD1, PRF1, RELT, STMN1, SYK, TCF7, TIGIT, TNFRSF9, TOP2A, TUBB, TYMS

Column: 41588_2025_2353_MOESM4_ESM.xlsx-Supplementary_Table_8-Unnamed_1
Genes (10): BIRC5, CDKN3, CENPF, HMGB2, MKI67, NUSAP1, PTTG1, STMN1, TOP2A, UBE2C

Column: 41588_2025_2353_MOESM4_ESM.xlsx-Supplementary_Table_11-Supplementary_Table_11_T_cell_functional_state_signatures
Genes (10): CD300A, CX3CR1, EOMES, GNLY, GPR183, GZMH, GZMK, NKG7, PRF1, TBX21

Column: 41588_2025_2353_MOESM4_ESM.xlsx-Supplementary_Table_11-Unnamed_1
Genes (14): CTLA4, CXCR6, DUSP4, ENTPD1, GNLY, GZMB, HAVCR2, IFNG, LAG3, PDCD1, TIGIT, TNFRSF18, TNFRSF9, VCAM1
